Paper: PMC12522771
Gene lists read by software from the paper's tables and supplementary files (Rummagene). Names were converted to human gene symbols, whatever the organism studied; row order is not kept.

Column: 12967_2025_Article_7197.nxml-Table_2-Gene
Genes (10): GLS, HIF1A, HK1, HK2, LDHA, PKLR, SLC2A1, SLC5A1, SLC7A11, SLC7A5

Column: 12967_2025_7197_MOESM2_ESM.docx-0-GENE
Genes (10): CDKN1A, CDKN2A, CSF2, CXCL10, EEF1G, GAPDH, IFNA7, PARP14, WDR83OS, ZNF177

Column: 12967_2025_7197_MOESM4_ESM.docx-0-
Genes (40): ANKRD39, ARMS2, CAPZA3, CASP1, CLDN1, CRYGC, CXCL10, CXCL11, CXCL6, FAM90A20, GBP1, GK2, IDO1, IGF2R, IGLL5, KCNJ1, KRTAP2-4, KRTAP9-2, MEOX2, OR10G6, OR11H1, OR11H7, OR1S2, OR2T29, OR2T5, OR52N4, OR5D18, PI3, PTX3, SCGN, SLC39A8, SLITRK6, SMCO3, SMIM1, SPANXN3, STEAP1, TAS2R31, TAS2R40, TRAM1L1, ZNF177
